Paper: PMC9291188
Source: Rummagene, which extracts columns of genes from supplementary tables. Genes are given as human symbols even where the study used another organism, and not in the table's order.

Column: PCMR-34-1131-s001.docx-0-Gene
Caption: to choose in their studies (Figure 3). Detail mutation‐related information was summarized in Table **S1**  Table S1  Click here for additional data file
Genes (10): TERT KRAS PTEN CBL KIT APC ITGA4 ARID2 NF1 TP53
